Gene lists read by software from the paper's tables and supplementary files (Rummagene). Names were converted to human gene symbols, whatever the organism studied; row order is not kept.

Genes (21): B2M CACNA1A CACNA1B CACNA1H GAPDH HCN1 HCN2 HCN3 HCN4 ISL1 KCNA2 KCNB1 KCNMA1 NTRK1 NTRK2 NTRK3 POU4F1 PPIA PRPH SCN10A SCN9A
Column: fncel-14-600895.nxml--Gene_name
Caption: using the PowerUP SYBR green master mix (A25778, Thermo Fisher Scientific) and respective primers (**Table 2**)  Primer sequencesGAPDHPPIAβ2 microglobulinTRKATRKBTRKCBRN3AISLET1PERIPHERINNav1.7Nav1.8Kv1.2Cav3.2Cav2.2Cav2.1KCa1.1Kv2.1HCN1HCN2HCN3HCN4

Genes (17): CACNA1B CACNA1H GAPDH HCN1 HCN2 HCN3 HCN4 ISL1 KCNB1 KCNMA1 NTRK1 NTRK2 NTRK3 POU4F1 PPIA SCN10A SCN9A
Column: fncel-14-600895.nxml--Protein_name

Paper: PMC7761588
